Paper: PMC10680775
Gene lists read by software from the paper's tables and supplementary files (Rummagene). Names were converted to human gene symbols, whatever the organism studied; row order is not kept.

Column: nihpp-2023.11.16.567336v2.nxml--Gene_Symbol
Caption: RNA interference using a custom siRNA library (**Table 1**)  ON-TARGET SMARTpool siRNA utilized in this investigationAAASAHCTF1CPSF6GLE1IPO11IPO13IPO4IPO5IPO7IPO8IPO9KPNA1KPNA2KPNA3KPNA4KPNA5KPNA6KPNB1NDC1NUP107NUP133NUP153NUP155NUP160NUP188NUP205NUP210NUP214NUP35NUP37NUP43NUP50NUP54NUP62NUP85NUP88NUP93NUP98NUPL1POM121PPIARAE1RANBP2SEC13SEH1LTNPO1TNPO2TNPO3TPR
Genes (49): AAAS, AHCTF1, CPSF6, GLE1, IPO11, IPO13, IPO4, IPO5, IPO7, IPO8, IPO9, KPNA1, KPNA2, KPNA3, KPNA4, KPNA5, KPNA6, KPNB1, NDC1, NUP107, NUP133, NUP153, NUP155, NUP160, NUP188, NUP205, NUP210, NUP214, NUP35, NUP37, NUP43, NUP50, NUP54, NUP58, NUP62, NUP85, NUP88, NUP93, NUP98, POM121, PPIA, RAE1, RANBP2, SEC13, SEH1L, TNPO1, TNPO2, TNPO3, TPR
